Source: Rummagene, which extracts columns of genes from supplementary tables. Genes are given as human symbols even where the study used another organism, and not in the table's order.

Genes (18): VKORC1 ITPA CYP2C9 CYP2B6 IFNL3 TPMT CFTR CYP3A5 SLCO1B1 HLA-B NUDT15 UGT1A1 DPYD CYP2D6 HLA-A CYP2A6 CYP2C19 RYR1
Column: CTS-15-866-s001.xlsx-Table_S2-Unnamed_1
Caption: datasets, which included gnomAD, 1KGP3, and GME to indicate the remarkable interpopulation differences (Table **S1**)  Table S1–S4  Click here for additional data file

Genes (64): ALDH5A1 SLC15A2 CYP2D6 LPA OBP2A MC5R MAP1A PI4K2B KDR KCNJ12 ACE CPNE1 CDH11 KCNMB3 PLAUR CYP21A2 GRIN3B OPRM1 TUBB1 GSTZ1 SEC14L4 SLC22A12 FBN3 GHR FLT3 AGTR1 CA6 GHRHR GRB2 ACP1 CKMT1A MRC1 DMD MT1A HLA-B CHIT1 SLC8A1 ABCB11 IGF2R AKR1B1 CES1 BDNF SELE CA9 LRP2 AGXT2 PIK3CG RHD RETSAT PON1 CD3G FGFR2 ALKBH3 SLC22A11 NTRK2 VWF GLRA3 TNFRSF1B COL2A1 MTRR PADI3 ERBB2 ACADS BST1
Column: CTS-15-866-s001.xlsx-Table_S4-Unnamed_3
Caption: datasets, which included gnomAD, 1KGP3, and GME to indicate the remarkable interpopulation differences (Table **S1**)  Table S1–S4  Click here for additional data file

Genes (14): CYP2D6 AMACR CYP4F2 CKMT1A AKR1B1 ALDH5A1 PON1 MMAB CES1 NAT2 SCLY MT1A CYP4B1 MTHFR
Column: CTS-15-866-s001.xlsx-Table_S4-Unnamed_5
Caption: datasets, which included gnomAD, 1KGP3, and GME to indicate the remarkable interpopulation differences (Table **S1**)  Table S1–S4  Click here for additional data file

Paper: PMC9010271
